Gene lists read by software from the paper's tables and supplementary files (Rummagene). Names were converted to human gene symbols, whatever the organism studied; row order is not kept.

Genes (7): FLNB TNN ZNF443 LEPR MAP4 FLT3 GSN
Column: 1753-6561-8-S1-S39.pdf-0-Gene

Paper: PMC4143885
